Paper: PMC3535511
Source: Rummagene, which extracts columns of genes from supplementary tables. Genes are given as human symbols even where the study used another organism, and not in the table's order.

Column: v1.xml-Table_5-Mito_Gene
Genes (9): C2, MT-ATP6, MT-ATP8, MT-ND1, MT-ND2, MT-ND3, MT-ND4, MT-ND5, MT-ND6
